Source: Rummagene, which extracts columns of genes from supplementary tables. Genes are given as human symbols even where the study used another organism, and not in the table's order.

Genes (32): ADGRL3, ASRGL1, IL20RA, TMEM38A, SLC4A5, ANK3, COL9A2, EPHA7, FICD, RGS7BP, PCOLCE2, DSG2, IRX2, TFPI2, KLK11, ADGRB3, MAOB, MT1G, RORC, SLIT2, LMNTD1, EPHA3, TRDN, NCKAP5, PEBP4, SERPINE3, TTC7A, INSYN2B, SHOX, VEPH1, WNT2B, SLC13A4
Column: mmc3.pdf-19-Unnamed_2; mmc1.pdf-0-Unnamed_2
Caption: Document S2. Article plus supplemental information

Genes (7): CCL2, APC, MGP, AMD1, FBN2, PRTG, HNRNPDL
Column: mmc3.pdf-24-Unnamed_4; mmc1.pdf-5-Unnamed_4
Caption: Document S2. Article plus supplemental information

Genes (62): IFITM10, SLC17A9, RAB30, RTEL1, CIMAP3, CAPN13, BCAT1, COL27A1, TICRR, PCYOX1, KLHDC4, XRCC3, FGL2, ATAD3B, WDR4, AOC2, CHRNA5, CYSLTR1, OMD, PDGFRL, CCDC200, PLIN4, MEOX2, BTBD19, CRISPLD1, WDR90, PCED1A, SPRN, SNAPC4, CAPN15, LEPROTL1, CCDC57, CEACAM19, MICALL2, PLD5, ZSCAN31, TMEM106C, PGGHG, RANBP3L, TMPRSS5, NOS1AP, MUC6, PROSER3, CMBL, DOT1L, GABRE, SEMA3C, BMP1, OGN, ASPN, TM4SF18, TGFA, ITM2A, IFRD2, SLC26A7, RDH11, ENPP5, ADAT3, SPATA31G1, JAM2, MAPK11, FSBP
Column: mmc2.xlsx-ST1C_Overlapping_DE_in_Bulk_RNA-ST1C_Overlapping_Differential_Expression_results_of_bulk_RNAseq_RPE_choroid_with_FDR_5_and_absolute_Fold-change_1_5
Caption: AMD (iAMD/AREDS3), and both types of advanced stages, GA and NEO AMD (Figure 1A; **Table S1**)  Table S1. Summary statistics, related to STAR Methods and Table 1

Genes (291): ACTL10, WDR90, CERKL, ABCC3, AOC2, LGI1, CHRNA5, SCAMP1, PISD, SCGB2B2, ZDHHC2, NCALD, CEP295NL, LDLRAD2, TMEM106C, APOBR, LMBRD1, CCDC200, NOS1AP, PNMA8A, PLCXD1, ADAMTS15, SAMD12, EME2, SERTAD4, MLXIP, BOP1, SESN3, KLHDC9, RTEL1, POLR2F, CLEC4G, RDH11, F2R, PALM2AKAP2, KLRC1, ZNF750, PLD5, SLC16A12, CHRNA3, ANKMY2, ATP13A4, CCDC121, UGT3A2, RAB3IP, SAMD11, TMEM98, IAPP, PANO1, RAB30, BIN3, ABHD14A, LRP2, ANKS1B, ADAMTS14, HGD, LAYN, P2RY14, LOXL2, F2RL1, CMBL, SLC26A7, LAMA5, PCED1A, NELL2, ZFP41, BDKRB2, MT1G, ARL6IP1, HACD3, EIF3C, RRP12, MKX, CTNNAL1, LYPD6, CXCR4, LAPTM4B, DUOX1, CCDC57, BTC, TMPRSS5, REEP1, SEMA3D, GABRE, ADAMTS2, TMEM38A, CNGB3, F8, ITGB3, COL27A1, MICALL2, RASSF9, SLC2A12, GPR17, C1QTNF2, CNDP1, ATP8A1, TICRR, GPD1L, NALCN, MYH3, SCAI, SLCO1A2, CYSLTR1, FAP, IRAG2, ST8SIA6, SLC17A9, SPX, EML3, CA14, PMAIP1, GNB1L, OCIAD2, MAPK11, PSAT1, IFITM10, B4GALNT4, RGS5, DOT1L, IFRD2, CRISPLD1, GRAMD1C, SEMA3C, SPATA31G1, SEL1L3, TECTB, ANOS1, ALDH1A3, CLDN1, USB1, GAS1, SHANK3, TLE2, SOSTDC1, ADCY4, CXCL6, HUS1B, PITPNA, MYBBP1A, PABPC1L, EHBP1L1, CCDC110, DAAM1, MNMIP1, CCR7, SLC35A5, ADH4, SLC4A5, GOLGA6L7, ARL15, PCYOX1, RRH, FRZB, SDSL, RANBP3L, PLIN4, REPS2, BCAT1, ZSCAN31, WDR4, GPM6A, ZNF436, MAMDC2, C5AR2, CALCRL, MYO19, PDGFRL, GPAM, TNFSF14, KLHL17, CAPN13, PROSER3, TMEM106A, BDH2, TCIRG1, FLRT3, FGL2, SLC16A1, DSG2, PPP4R4, COLGALT2, ENPP5, SH3RF3, PCP4, GLYCTK, TMEM14A, KLHDC4, TDRD9, SLAIN1, TGFA, IKBKE, SPMIP4, LEPROTL1, MEIS3, TSPAN13, PIP5K1B, TROAP, CIMAP3, ECRG4, P2RY13, CAPN6, BMP1, ATAD3B, CLDN10, KLK11, SNAPC4, TNFRSF6B, KL, FREM1, CDCA2, IL18BP, ANGPTL8, PLK1, PEX5, MEGF9, JAM2, AKTIP, PKHD1, OMD, SPRN, CRYZ, FYB2, GALNT11, ADAT3, CCNG2, XRCC3, HAUS7, CEACAM19, MUC5B, RGL4, ERMN, TC2N, KLF12, ENPP2, ARFGAP1, DPT, CXADR, MUC6, PRKCQ, RAG1, FAM20C, APLP1, TM4SF18, KIF7, DHX37, OPCML, NAV2, FAM186B, GABBR1, PGGHG, ITGB8, SLC44A4, CAPN15, ADTRP, SLC4A4, KCNE1, BIRC7, TLCD4, NDST4, MEOX2, KCNK17, NUTM2G, CSMD2, ELOVL2, CSRNP3, CLTRN, CCBE1, RAPGEF4, RIPOR3, BTBD19, NETO2, CALM1, FSBP, PLXNA1, DMC1, CNTN3, KCNS2, NR2E1, ASPN, TMEM169, PLIN5, F2RL2, PRG4, IQGAP2, PLCL1, OGN, SLC39A12, IGLL5, CD69, ITM2A
Column: mmc2.xlsx-ST1C_Overlapping_DE_in_Bulk_RNA-Unnamed_1
Caption: AMD (iAMD/AREDS3), and both types of advanced stages, GA and NEO AMD (Figure 1A; **Table S1**)  Table S1. Summary statistics, related to STAR Methods and Table 1

Genes (73): CEACAM19, WDR4, CIMAP3, JAM2, CYSLTR1, PLD5, PLIN4, SEMA3C, CMBL, COL27A1, RAB30, SLC26A7, MEOX2, BMP1, LEPROTL1, NDOR1, IFRD2, LRFN4, KLHDC4, PDGFRL, TMEM106C, KAT2A, ZSCAN31, XRCC3, PCED1A, DOT1L, CAPN13, RTEL1, BCAT1, TM4SF18, ITM2A, CCDC57, LTB4R2, LTB4R, SNAPC4, OGN, FAAP100, ASPN, CHRNA5, CAPN15, OMD, TGFA, CRISPLD1, NDC80, SPATA31G1, ADAT3, NOS1AP, BICRA, FSBP, SLC17A9, MICALL2, PCYOX1, CSRP2, PGGHG, CCDC200, FGL2, TICRR, GABRE, RDH11, MAPK11, RANBP3L, MYO15B, IFITM10, ENPP5, MUC6, GPR35, TMPRSS5, BTBD19, SPRN, WDR90, AOC2, PROSER3, ATAD3B
Column: mmc2.xlsx-ST1C_Overlapping_DE_in_Bulk_RNA-Unnamed_2
Caption: AMD (iAMD/AREDS3), and both types of advanced stages, GA and NEO AMD (Figure 1A; **Table S1**)  Table S1. Summary statistics, related to STAR Methods and Table 1

Genes (114): MAPK8IP3, PUS1, SRPK3, TICRR, ATAD3B, PLD5, IFITM10, CSRP2, ADAT3, ASPN, CPVL, CRISPLD1, KLHDC4, CYSLTR1, LEPROTL1, WDR90, ECM2, SPRED3, MS4A7, BICRA, PCYOX1, IFRD2, PCED1A, CCL16, SAMD3, ITM2A, BMP1, CYP39A1, CFAP210, SGCG, TMEM106C, WDR4, RANBP3L, TMPRSS5, JAM2, LRFN4, LMTK1, SPNS1, NDC80, CTSO, MEOX2, OGN, GABRE, FGL2, RNASE1, CNBD1, ELMO3, LMNTD1, CAPN13, FSBP, RDH11, SPRN, CMBL, SELENOP, PHYHIP, CIMAP3, MYO7B, RAB30, SLCO1C1, PLIN4, KAT2A, MUC6, SEMA3C, TM4SF18, FAAP100, ZSCAN31, FMO1, OMD, GPR141, TMEM86B, RNASE6, CEACAM19, HPGDS, CCDC57, AOC2, XRCC3, CCL8, MYO15B, PROSER3, NDOR1, TMEM150C, TLR3, SLC14A1, SPATA31G1, CCL5, IL17RD, FKBP11, RTEL1, COL27A1, ENPP5, RGS18, CLCF1, DOT1L, LTB4R2, C8orf48, TGFA, PGGHG, NOS1AP, HPN, SLC26A7, LTB4R, SNAPC4, GPR35, MAPK11, CHRNA5, SLC17A9, CPNE5, BTBD19, BCAT1, CAPN15, ACVR1C, MICALL2, PDGFRL, CCDC200
Column: mmc2.xlsx-ST1C_Overlapping_DE_in_Bulk_RNA-Unnamed_3
Caption: AMD (iAMD/AREDS3), and both types of advanced stages, GA and NEO AMD (Figure 1A; **Table S1**)  Table S1. Summary statistics, related to STAR Methods and Table 1

Genes (129): XG, TLR5, CEACAM3, SH2D1B, YY2, SYN3, MPEG1, ZNF624, DNLZ, NOCT, GLT8D2, TEKT5, PIR, CHRM3, PEAK3, PYCR3, SGCD, DPEP2, JAML, TNFRSF12A, TNFSF4, NDNF, HHIP, KLRK1, KCNS1, SLC43A2, PLEKHG6, BPIFB1, APCDD1L, C10orf90, CPQ, MSH5, ZMYND12, ABLIM2, CNTN1, IRX6, RAD54B, NKAIN4, ZC3H12A, IRAK1, NKD2, TSPAN2, MITF, F2RL3, VNN2, HFE, PDGFD, PLA2G7, EMCN, SSTR1, HCAR1, NPTX2, SPTLC3, FMO4, PDE5A, GPHA2, HAPLN3, TYRP1, MYCT1, TM6SF1, CFAP20DC, FLT1, ZNF610, ACER2, SLC40A1, VNN1, RXFP4, C15orf62, PYCR1, BFSP1, ATAD3A, PPP1R16A, INSC, NXPH3, ZSCAN1, HRH1, PRSS12, ANGPT1, FAM78B, TRIM47, SRM, SUCNR1, ARHGEF19, RBP7, C1QTNF7, MRTO4, SLC2A6, MTG1, HMBS, TREX1, FBXO40, RECQL4, QRFP, RGS4, SLC52A2, CRELD2, HPSE, FAM221B, KCNMB2, ANKRD30B, DOHH, SNX22, ALX1, RASEF, MCF2, SDF2L1, ZCWPW2, TNFSF8, ZNF711, IL36R, FRMPD3, CYP4Z1, CHRDL2, ZNF593, GPD1, UPP1, NAT1, PTK6, CLIC5, KIF4A, CD200R1, GPC1, FOLH1, MRAP2, RPA4, NPIPB3, COL14A1, A1BG, DUSP19
Column: mmc2.xlsx-ST1C_Overlapping_DE_in_Bulk_RNA-Unnamed_5
Caption: AMD (iAMD/AREDS3), and both types of advanced stages, GA and NEO AMD (Figure 1A; **Table S1**)  Table S1. Summary statistics, related to STAR Methods and Table 1

Genes (367): SYCP3, LRP1B, GJC2, PEX39, CSTB, RADX, ZBTB6, ERG28, LYPD1, GK5, DPY30, SLC26A5, SARAF, MYZAP, HSBP1, DPH7, LYPLA1, MAD2L1, RCBTB2, ATG9B, SGSM2, MAT2B, SACK1F, KCNH8, AGA, GCNT7, ANKRD36, PIGL, MAP3K12, NTN4, WHRN, DNAJC2, HSD17B12, H2BC26, ABO, IDH1, MLLT6, RHOT2, TRIM66, LIPH, CCDC28A, KCNG3, GDF11, POU3F1, TMEM72, CCER2, CEPT1, KAT2B, MYL12A, ACAT2, CLMN, HLA-DRA, ANG, NIPSNAP2, ING5, TLCD4-RWDD3, NUTM2A, CTSS, IFI6, RPL26, EIF2AK2, FHDC1, NAV3, HMGCS2, MNS1, CNEP1R1, GGT7, PNKP, SLC30A1, SSTR2, OBSCN, SPACA6, CHN1, FAM53A, RHPN1, C19orf18, SEC31B, NCOA4, LRRC8C, VBP1, DGKD, ZNF541, GALNT10, CEP164, CMPK2, CIMIP2B, EDIL3, CCDC80, RGL3, CD164, PPIL3, LST1, PTP4A3, SPATA9, SLC27A2, SERPINE3, TSHZ2, DUSP10, STX19, IFI27, KRTAP5-7, B3GNT4, ZNF83, CAP2, ATAD5, SGK1, JKAMP, MAL, OSBPL7, OASL, OXSM, ZMPSTE24, ABRACL, COL8A1, FAM228A, IGSF5, PER1, FOXF1, UPF3B, ANXA4, RASL10B, UNC5CL, IQCJ-SCHIP1, SHC2, GREB1, MX2, PCDHGA7, PCSK5, RPGR, KCTD4, B2M, COQ10A, HIC1, PSAPL1, LIMCH1, DCDC2B, DUXB, MLYCD, PAX5, OTOGL, SDC2, POLM, PSMD10, PSME1, GPR174, SMTN, MSMO1, IGF2BP2, TRIM69, HSPA8, POGLUT2, TMEM91, SLC7A6, PALD1, TSPAN6, COL10A1, NEURL1B, ZNF696, ISG15, CFAP44, CCDC40, PIK3AP1, IFIT5, CD3G, MC1R, MUC1, AGAP6, KITLG, ITIH3, TMCC3, LUC7L3, IDI1, RNASEH2A, EPB41L4B, ALDH6A1, CEP112, SMIM19, ULK4, KCNIP3, IL1B, MROH7, FCHSD1, ZBTB7C, SIRPG, SGK2, SMTNL1, TENM3, PTPRK, KAZN, IQCC, SLC16A14, LY86, PMFBP1, SCD, TMEM17, OSBPL1A, RIGI, FUNDC1, CKLF, RNASE4, PICK1, CENATAC, H3C1, TMEM256, GIMAP2, ESRP2, NQO1, GJA5, DDX51, LIPA, HEMK1, PERP, KRI1, EPOR, GMPR, BTN3A2, PIP5KL1, PLET1, FBXL8, IFIT1, CCDC157, OVGP1, QTGAL, ATP6V1A, LRRC10B, IFI44L, DDX39B, SULF1, C1QTNF6, ITPR3, GNG2, TIGD2, GALNT1, HERC6, CYBB, KLC1, ICAM5, ANKRD46, GPNMB, GOLGA8R, OAS1, SH3PXD2A, PERM1, OAS2, LYN, MRNIP, TMEM120B, ARHGAP18, GGPS1, CCL14, TMEM60, DDX60, GIGYF1, TRIB2, CTSK, ADA2, STAT1, FAM171B, RASA3, MX1, DLK2, PIP4P2, RBP5, SMPDL3A, ADAT2, PPCDC, CYP51A1, PARD6B, PPT1, CCSAP, ASPRV1, MATCAP1, ZFYVE28, DMRTA1, OAS3, NPC2, CALM2, HUNK, MKRN2OS, RBPMS, APBB3, ASIC3, CYP3A5, KRT15, FZD10, PLA2G5, SMIM26, DCK, CHMP5, SLC30A2, ARL17B, SDHD, SLC39A6, SMTNL2, UPF3A, SLC30A10, TM9SF2, DNAH1, TSPYL2, ARL6IP5, FHIP1A, BTN3A3, CENPQ, SH3BGRL, CXCL9, SLC6A20, PLEK2, SPATA31H1, KCNE3, WBP1, HNRNPA1L2, DIO1, CES4A, MYOZ2, C18orf54, ABCB1, GZMA, TNFRSF13C, DUOX2, LCP2, PRCP, HLA-DPA1, DXO, ANKDD1A, AGAP5, GBP4, TIPE1, ANKRD36B, TYROBP, FKBP1C, RSAD2, LYSET, ZNF500, IFIT2, IFIT3, KCNG2, ECHDC2, MANEA, LRATD2, PDGFB, PCDHB2, ZNF66, DPH1, TCP1, PTPRH, KGD4, LAP3, IFIH1, DTX3L, RNFT1, CENPO, CCDC17, ZDHHC11B, PROCA1, TM7SF2, TDRD7, CNOT12, NSRP1, COMMD8, VLDLR, PCNA, FHAD1, APC, GLTPD2, KCNT1, HSDL2, ATP2C1
Column: mmc2.xlsx-ST1C_Overlapping_DE_in_Bulk_RNA-Unnamed_6
Caption: AMD (iAMD/AREDS3), and both types of advanced stages, GA and NEO AMD (Figure 1A; **Table S1**)  Table S1. Summary statistics, related to STAR Methods and Table 1

Genes (176): FAM13A, C6orf163, MAEL, TBC1D7, TNRC18, EVA1B, STX1A, KBTBD7, FGF18, GP1BB, WDR86, RPL34, SBF1, ASNS, SLC5A5, BCO1, FAM50A, SH3TC1, THAP9, IRF6, GPR135, LRRC37A2, SCX, SOX5, C3orf52, TRAF1, DRC4, DIPK1C, SCRIB, SERTM1, NCKAP5L, COL5A1, DHX34, IL5RA, HPGD, HEY1, COL16A1, AMH, SLC2A1, RRP1, SLC23A3, WDR64, GATD1, CDH3, POC1A, PTGDS, CAVIN4, EFR3B, H4C3, CFAP221, SPATC1, LRIF1, LNX2, THBS3, CHPF2, DMPK, AP5B1, PPP1R9A, SYMPK, PHRF1, CAV1, SPDYE1, LRRC4, BTD, NCS1, DEPTOR, PRKCB, MICAL1, HTRA1, DMWD, PLAGL1, TG, MUSK, SLC26A6, ADPRHL1, GET1, CCNG1, ATG2A, ZBTB14, DENND4B, NINL, ZNF732, SLC38A7, CROCC2, INPP5J, TELO2, BOLA1, KLHL25, TVP23C, PKDCC, ARHGEF37, MMP12, SCO2, ZNF316, PCNX3, SIGLEC14, SPATA12, SRGAP2B, NOD1, NREP, INTS1, ARL17A, SLC34A3, ARMH4, KDM4E, CHAD, ZNF730, LRTM3, TONSL, KRTAP5-1, NPDC1, LIPT1, ADGRF3, PRSS53, TRIM17, H1-2, PLXDC2, TTR, MAP2K6, RPS23, ITGB1BP2, TBC1D16, RPL10, CBARP, MECOM, CDH24, KMT2B, TRMT1, SLC19A3, PFDN6, ASAH1, ECEL1, PLXNA4, RABL2A, NEB, CCDC163, MFSD12, RTL1, S1PR3, SLC46A3, NTN3, VCF2, TSPO2, NTAN1, NOL12, DGKQ, MZF1, SLC22A8, PLXNA3, CYP21A2, KMT2D, TTYH3, DZIP1L, DAPK2, PLEKHB1, MAPKBP1, RNF150, MLLT1, ATP10B, SPARCL1, SPATA18, BMP6, PDE10A, MEGF10, KCNJ13, TAC4, CRYGN, FAM227B, PIGK, ZNF169, ABCC10, ZNF469, SERPINI1, MSTO1, TTC3, SEC14L2
Column: mmc2.xlsx-ST1C_Overlapping_DE_in_Bulk_RNA-Unnamed_7
Caption: AMD (iAMD/AREDS3), and both types of advanced stages, GA and NEO AMD (Figure 1A; **Table S1**)  Table S1. Summary statistics, related to STAR Methods and Table 1

Genes (176): MS4A3, MAB21L1, PRR15L, P2RY11, PLS1, IFIT1B, GATM, AMZ1, SPOCD1, SCN4B, FPGS, ATOH8, FAM111B, TK1, HRH2, CNKSR1, TDRD5, PLAAT5, USP44, CTLA4, MEIOC, OSBPL6, CALHM6, LUM, ADGRG1, UBQLNL, CCN4, GPR150, GEM, POPDC3, BLID, SPATA25, TNFRSF11A, ANKRD37, EVI2A, NLGN3, BCL2L2-PABPN1, PEBP4, SEPTIN4, TEDC2, XKR9, PLAAT1, PITX3, TAGAP, P2RY6, ADM2, E2F1, COL4A2, TAS2R3, TLDC2, HBD, PTHLH, CD8B, KIF2C, FOXM1, TENT5C, HK3, KCNN3, POLD4, HRNR, BDKRB1, CCDC141, NR1D2, SLC6A17, CORO6, PRKG2, GRHL1, PIDD1, PTTG2, TGFB2, PECR, PLEKHA4, NOP2, LY6G5B, TMEM119, ARL9, CARD16, CACNA1D, PLEKHN1, CYTIP, PI3, P2RY10, TMEM71, INHA, DNAJC28, AK8, PRKAA2, CRABP2, INSYN1, DEPDC1B, DPEP3, VMO1, ICAM3, OTOF, EFCC1, BPI, RBMXL3, RAB13, ALAS2, CFAP157, CEACAM8, TASL, GJB1, TMEM121B, CCL4L2, CTSV, CTNNA3, JCHAIN, TRAT1, IL20RA, ADGRG4, ADCYAP1, SHISA2, LDHAL6A, SPDYE3, WNT11, FLT3, RGCC, ETNPPL, C12orf75, LAMC3, RERGL, POLR1G, PLIN1, LRRTM2, PAX9, MASP1, ZNF285, SLC5A9, DCT, SLC2A9, H3C6, FAM124B, CEACAM6, FAM20A, PRSS16, HMCN2, LYG1, GPX2, MYLK4, SMPD2, DND1, ENOX1, FAM180A, CPA3, NOG, KLRB1, TMEM178A, PMF1-BGLAP, SAPCD2, PURG, MS4A14, WNT9A, SERPIND1, THAP2, PAPPA, CFAP69, ABHD1, SCG5, TMEM139, RIDA, HBEGF, DPYS, MMP28, TLR7, PTN, SIGLEC10, DCDC2, EGR2, TMEM232, PTPN22, ANXA3, SEMA6B, GALNT14, CCDC78, MS4A2
Column: mmc2.xlsx-ST1C_Overlapping_DE_in_Bulk_RNA-Unnamed_8
Caption: AMD (iAMD/AREDS3), and both types of advanced stages, GA and NEO AMD (Figure 1A; **Table S1**)  Table S1. Summary statistics, related to STAR Methods and Table 1

Genes (34): PRMT2IP, ZIC2, FRZB, RARRES1, HDDC2, PCCA, RNF207, GPRC5C, EMP3, INHBB, DNAJB6, NRXN2, XKR7, TLE5, NCOR2, CNKSR1, SCARB1, GINS2, NIPAL2, HEY2, ARRDC3, GPC5, GOLGA6C, PTPRN2, TEAD2, TMEM143, GLI2, CCM2L, SLC22A12, TYSND1, DKKL1, TLE2, ZNF593, GSE1
Column: mmc2.xlsx-ST1E_Significant_DMPs-Unnamed_2
Caption: AMD (iAMD/AREDS3), and both types of advanced stages, GA and NEO AMD (Figure 1A; **Table S1**)  Table S1. Summary statistics, related to STAR Methods and Table 1

Genes (716): GRIA4, ROBO2, SOX5, CDH19, BICC1, STMN2, GEM, PDE10A, GRIA3, RAB41, SLC16A14, CNTNAP2, CACNA2D3, ABCB5, MYLK4, SKAP1, MYO1E, AREG, ANKRD1, FAT3, SRGAP1, PID1, PALMD, MTUS2, PIK3R5, TCIM, PPARGC1A, FGF14, BTG2, CRYBG1, PTPRR, ANTXR1, TRPM1, ARHGAP15, SVEP1, CNBD1, PLTP, ITGBL1, DDR2, BANK1, PLIN2, MRC1, ADCY2, CACNG5, NOX4, ALK, TNNT3, IKZF1, F3, PDE6H, GRIP1, NTNG1, VEPH1, WFDC1, KALRN, IL1RAPL1, PBX1, RGS6, ADGRL2, ID3, PNPLA3, SNTG2, CACNA1B, FLVCR2, SYN2, NKAIN2, ACTN2, SLC6A12, ETS2, ALCAM, DRD2, ERMN, VWF, VSIG4, PLXNA2, DPP10, SCN9A, CCR3, SLCO2B1, SAMD4A, RBPMS, EGFR, RBMS3, PAX3, UNC5D, IFI44L, FOSB, NWD1, IGFBP7, KLHL1, SLC16A8, PARP8, LRP1B, EGFL7, RYR2, ALDH1A2, TFAP2A, SELENOP, IGFBP5, PDE4B, DAB2, DLC1, BCL2, CD36, CTNND2, TGFBR3, GPAT3, TMEM98, SLC11A1, VAT1L, RBM24, MS4A4A, GRID2, MAGI1, ANGPT1, ANXA1, CCL4, DSCAM, SEMA3C, CHSY3, ERBB4, NDRG4, CDH20, GRIN2A, CD86, ITGB8, CFH, ANO4, OPCML, KLHL32, RYR3, F13A1, C1QL1, MITF, NFIA, TGFBR2, CHST11, SLC26A7, SORCS1, ROR2, TMEM196, TRDN, GLUL, GPR158, FAM221A, CNTN3, HMOX1, ZNF804A, ELL2, FGF13, IL1RAPL2, PDZRN3, CMYA5, TXK, ESR1, TRHDE, TPD52L1, BMP7, DCHS2, HMGCS1, TGM2, GABRR2, CTNNA2, PDLIM3, KIRREL3, ARHGAP6, CD69, HUNK, DCLK1, PRRX1, SLC12A1, GUCA1C, MYOM1, PITPNA, MSR1, SNTB1, APP, MARCO, DACH1, PPP1R1C, SLC6A13, VSX1, DOK6, GRIK4, DOCK5, EYA1, MYBPC1, ALPK2, SLC2A3, GAS2, TMEFF2, LRFN5, HPGD, TLL1, SLIT3, RIT2, SNRPN, FBXO40, LMX1A, EZR, TRIM55, GRIK1, STXBP6, ASTN2, SLC24A2, MDFIC, ROBO1, CD44, MT1G, NEFL, CRISPLD2, ADCY8, CD96, KCNC2, MCTP1, DGKG, PCP4, PTPRZ1, SLC39A12, FOXP2, CHST9, OSMR, CNTN5, SIGLEC1, MYRIP, GRK5, LRRC4C, SHISA9, ATP10B, MS4A6A, FGFR2, NNMT, RGS2, ZBTB16, PHACTR2, DUSP2, LYN, RHOBTB3, RDH10, SORBS1, MAN2A1, PLCB1, ID4, ALDH1A1, PAX2, SMOC2, GRM7, POSTN, SYTL3, GRM5, SHISA6, CPA6, CYP1B1, SNTG1, GREB1L, RASSF8, ADAMTSL1, CTNNA3, GPC5, PAWR, PDZRN4, PTPRO, CPM, GABRG3, IRAK3, PCSK6, FOS, CDH4, TCERG1L, MYO18B, PCDH9, EMCN, TCF7L1, STAB1, ADGRB3, GABRB1, GNA14, CUX2, PDE3B, TACC1, HS3ST3A1, COL4A1, PLA2R1, SAMD3, GADD45B, ELMO1, YAP1, NRAP, ENTREP1, EFR3B, DCN, FAM107B, KAZN, RBFOX3, PLPPR1, EPB41L3, NPAS3, LUZP2, PLPP1, SMYD1, ELAVL2, PDE7B, CACNA1C, TP63, MEGF11, PLAC9, LPAR1, PIEZO2, ASIC2, NEFM, DPYD, OAF, PDE3A, PHACTR3, CLSTN2, SGCG, ADGRL4, GALNTL6, TMTC2, STAC, THEMIS, ST6GALNAC3, HKDC1, ADGRL3, IMMP2L, MYH13, CACNA1A, GFAP, RBMS1, TENM4, SNCA, RNF144B, FYB2, CNGB3, TSHZ2, LAMA4, AHNAK2, PLPP3, CLMP, EMP1, TRPM7, PDE1C, TMEM163, FLRT2, GEN1, PIP5K1B, DGKB, MCTP2, EFEMP1, PALM2AKAP2, LGI1, GULP1, PAM, EBF2, BTNL9, PEX5L, DCDC1, DOCK10, PAX8, PRKG1, SYN3, SERPINF1, SLC8A1, CCL3, KCNJ6, BCAS1, JUN, RGCC, HS6ST3, PAK5, ENOX1, PLD5, PHACTR1, ACSL1, TENM3, NTRK2, PDGFD, COL23A1, IL33R, TMTC1, MAFB, LSS, CDH7, CREB5, NALF1, LDLRAD3, PAX5, VCAM1, MYO3A, COL4A2, ST6GAL1, DAB1, SERPINE1, MICAL2, ADAMTSL3, NCAM2, DLGAP1, B4GALT6, PCSK5, RBFOX1, TF, CDH13, BCO1, HSPB1, BEST1, CRYAB, ROR1, UCHL1, PPFIBP1, EPHA6, ZBTB7C, DPP6, IL7R, CLU, MAOB, LRAT, ETS1, TRPM2, LRRTM4, TAFA4, ACTA2, RGR, SMC6, MYL1, FGF12, CNTN4, C10orf71, CP, TANC1, SLCO1A2, STC1, ATP8B4, ZEB2, SLC2A13, SPOCK1, HS3ST5, KCNQ5, CEMIP2, CSMD1, AKAP12, MET, SLC6A20, LHFPL6, OLFM3, LIMD1, CNDP1, CR1, TRPM3, CLEC2L, SNED1, CDH11, AK5, WIF1, PLP1, RUNX1, ITPR1, SAT1, LMO3, CD74, PTPRG, PVALB, CD163, GRIK2, STOM, RCN1, ANKS1B, ZNF804B, FRMD5, SYNPR, ONECUT1, TIMP3, TNFAIP2, CDH18, DOCK2, GNLY, ARR3, SEMA6D, ARPP21, TRIM63, PTPRT, ZFPM2, PRKCB, MYLK3, PTCHD4, CNTNAP5, DGKI, SLIT2, ACKR3, IGFBP4, COL8A1, FLT1, PLCE1, ATRNL1, NRXN1, PDGFC, ANK1, SLC1A3, TXNIP, NETO1, SLC4A4, LDB2, KCNT2, XKR4, PTPRC, GRK7, TNS3, PRDM16, EFNA5, KCNH7, TYRP1, ABCC5, SCARA5, ZNF366, EMC10, ABCB11, GALNT17, GALNT13, ST8SIA6, MAN1A1, STEAP4, PTN, ENPP2, MYH3, GRM8, CA10, KIAA1217, STAC2, KCNH5, BAALC, FMNL2, KCNIP1, RIMS1, ART3, LRRTM3, CA4, NKAIN3, SGCZ, ACTC1, APOLD1, FBLN1, TENM2, FBXL7, SYNPO2, TNC, CHL1, ST6GALNAC5, POU6F2, FRZB, NAMPT, INPP5K, FRMD3, MYOZ3, PLEKHH1, TBX15, FRMPD4, COL1A2, SYNDIG1, LEPR, GLIS3, PTPRK, SMAD3, SV2C, SLCO2A1, ATP1A2, RALYL, HEPN1, NEB, PDK4, RBFOX2, ONECUT2, ITGAV, CACNG3, RLBP1, ITGA6, ADAMTS17, LINGO2, EPSTI1, DHRS3, SRGN, ZMAT4, SPP1, LRMDA, LAMA2, RAB31, KYNU, ASB5, MGP, MYH2, GRM6, CACNA2D1, USP53, LMO1, PLCL1, ELOVL5, LMCD1, STRA6, TENM1, HDC, PODN, SLC16A12, SCN1A, TTR, SLC35F3, GPAM, TNR, NEDD4L, ITGAX, SAMD5, SLC9A9, NECAB1, PPP1R3C, BEST3, CHRM2, INPP4B, DCC, SEMA5A, ARHGAP24, GAD1, COL6A3, RGS7, MDGA2, XYLT1, PRR16, LDB3, NAV3, PMEL, TNFRSF1B, SLC22A8, MT2A, EGF, GLRX, LSAMP, FILIP1L, TYR, CPED1, MAP4K4, GAB1, ADH1B, CNTNAP4, EYA4, PKHD1L1, SLCO1C1, BNC2, MLIP, CLEC7A, SOX6, PHLDB2, PPP4R4, OPN1LW, STRIP2, WWTR1, KCNB2, NAV2, ID2, KCNJ3, RBM47, TMOD1, CLIC6, SELE, RPE65, SGK1, HIF3A, EBF1, OCA2, CPVL, SGCD, NRG1, HES1, ONECUT3, LRRC7, RGS1, DAPK2, SDK1, MYH15, NTRK3, SH3RF3, AOAH, DTNA, GALNT18, ABCA8, TFAP2B, THSD4, CDH23, GHR, MYT1L, SH3GL3, GLDC, CNKSR3, NR4A1, HHLA2, HMCN1, APOD, GPM6A, BOC, EPHA5, GABRA2, ARHGEF28, TRIM54, BMP5, NRP1, CALCRL, SLC24A3, PRUNE2, SLC2A12, PTPRM, CD247, TTN, PRKCH, SPOCK3, SULF1, PARP14, GABRB2, COL3A1, ADTRP, RASSF3, SEMA3E
Column: mmc2.xlsx-ST1F_sNucSeq_marker_genes-Unnamed_1
Caption: AMD (iAMD/AREDS3), and both types of advanced stages, GA and NEO AMD (Figure 1A; **Table S1**)  Table S1. Summary statistics, related to STAR Methods and Table 1

Genes (1129): TRAF5, UBE2O, RHOBTB1, JUNB, LIMK2, PLXNC1, MYEF2, KDM3A, CD83, C14orf132, NR6A1, ATP5MG, TPST1, TRMO, MYO1C, ZSCAN18, RPL23A, SNTG2, DHX15, AFDN, NPLOC4, MGP, PRTG, KAZN, SLCO4A1, ELAPOR2, MOCOS, ZNF331, ARRDC3, SH3BGRL, GPR149, NXF1, PCBP2, ZNF532, EPHA3, CYRIA, MAP3K8, CACNA1E, FLVCR2, CST3, PLA2G6, CAV1, GRB10, ITGA4, CNTNAP5, LENG9, RAP1GAP, WSCD2, ZSWIM8, ARHGEF2, GATAD2B, HSPB1, IQCJ-SCHIP1, SAT1, STXBP5L, ZFP36L2, DYNC1I1, RPL8, TIMP3, ZNF335, HSPD1, HRH1, MTHFD1, COX19, JAKMIP2, HSPA8, PDE9A, TRIM38, PTMA, KLHL22, RNH1, PCBD2, SLIRP, EPHA7, SLC24A3, EIF4G2, PAX5, CBFA2T2, BASP1, PLSCR1, RASSF3, ESD, SYNCRIP, DNAJB1, UBXN8, SESN3, LGR6, FTL, ZBTB46, DNAJC2, ZFP14, ABHD18, DDIT4, FREM1, H3-3A, TOMM7, UQCRH, RPS9, NRG3, ZCCHC2, RPL35A, CTTNBP2, DPP6, CNN3, KCNJ2, PARM1, GCLC, SRSF7, LITAF, CXXC4, PLXNA4, PLEKHA6, MEF2C, VAMP1, TOMM40, GART, CAB39L, ABHD3, ANKRD45, DGKG, PDE7B, SEC23IP, LPIN1, VPS4B, EIF4ENIF1, EPHA4, ZNF274, HPS5, TNC, NHSL1, DOCK3, KLHDC10, ANGPT1, ERI2, TMEM80, TMEM38A, RCVRN, COL25A1, FRMD5, NR3C2, ACKR1, PRRX2, TMEM163, CECR2, SGTB, PLCG2, PPP1CB, SGCD, SLC35F4, CLMN, APBB2, RASD1, PLCXD2, GRK5, AP2A1, TRA2B, B2M, MAGED1, KCTD9, MYO7A, TLE1, CLDN11, ATRNL1, DCAF1, ASXL1, SUSD4, BCO2, USP54, CABP1, SDK2, CADM3, IFTAP, RFC3, SRGN, MYO10, ALOX5, ASIC2, EXOC6, SYNC, SERINC1, E2F3, CCDC60, B3GLCT, H2BC5, DPY19L1, RPH3AL, ALK, PHF8, HSP90AA1, SAT2, ZER1, ZDHHC21, MGRN1, COX6C, TMEM267, SCG5, ASAP1, FLRT2, SLC12A5, PSD3, PRPH2, FN3K, VAV3, CHCHD10, NRSN1, HNRNPH1, SLC38A1, PNRC1, GPR12, KCNIP1, DNAH9, TPD52L1, AP1AR, TMC7, GOLM2, RHBDL3, RNF217, CHL1, MAP3K1, CPED1, PPM1B, PDE10A, PPP1R21, BTG1, NRL, ZCCHC17, TM6SF1, IGF1R, RAB14, PFKP, CLVS2, SARAF, DLGAP2, ZFP36L1, AHCYL1, POLE2, LTBP1, PAPSS1, ZEB2, MAK, MLLT3, RAC1, HBP1, SH3PXD2A, NBR1, RB1, HNRNPDL, PIP4K2A, CYLD, PLCH1, FIG4, NACA, BICD1, SUFU, PPP1R9A, NEDD9, SMAD5, SLC12A7, SORL1, DCDC1, IL7, C19orf25, SARM1, KLRB1, SCAF8, TENM1, FOSL2, N4BP2, TAB1, CD164, GULP1, ARAP2, HGD, DCAKD, RBM23, CWC25, NCBP2, CCDC50, HDAC9, NCOA3, GABRG2, MFHAS1, VPS37B, PPARGC1B, MCL1, RPS11, APOE, TAPT1, RCAN2, IER5, CNTNAP2, ABCB8, APBA2, SCD, MPHOSPH10, LZTFL1, BTRC, RASGRF2, TTC38, STARD4, RPGR, MICU3, SYT11, PSMB2, FAM149B1, GABRA3, RBM4B, CDH20, LHPP, DHCR24, CFAP69, CAPRIN2, AQP4, RHOB, TCF7, PAK4, RBP3, MLLT10, LRRFIP1, RRAS2, RPS14, PDE4A, NAB1, PDE4B, ZNF467, SNCB, TCF4, LRTM1, FOXK2, ABHD17B, DDB1, SC5D, FGFR1OP2, TF, THY1, TMTC2, TOP6BL, MEIS3, RALGAPA2, EPB41L5, KIF16B, MFAP3L, NDUFB5, PLCL1, CTNND2, AOPEP, STAC2, PKN1, PBX3, PPM1K, ZNF251, HMGCS1, ALKBH5, FZD3, PTPRG, DPP4, RGS7, DISC1, GRID2, DMD, GHR, BANP, C1GALT1, REL, RNF145, USO1, GRAMD1B, BTF3L4, CWF19L1, GNE, HS3ST4, PIK3R1, STOX2, MAN2B2, TUBB4B, KCNQ1, BEX1, EEF1A1, HTRA1, SNAP25, SOX6, MT-CO3, GPM6A, SCARB1, COG5, BCAT2, TAGLN3, TMEM156, GNB1, CALB2, NAT16, RP1, PTPRK, RPS15, NOL9, RPL32, WDR86, SYT1, ANKRD37, TNRC6C, HK1, ITGA8, PRKAG2, TMX4, PSAP, BOC, ZNF790, PACRG, ADGRL2, ADAM11, RETREG3, DGCR8, ABCA10, EML6, CYCS, APOD, BTBD10, ADAM9, ARHGDIB, CALD1, RPS27A, CNGA1, XKR9, PDC, HNRNPH3, GRIN3A, TRIP4, EFTUD2, SEPTIN7, MYO9B, MATN2, ADAM28, CLASRP, DENND5B, DDHD1, ADAMTS7, CSMD3, MYBL1, LENG8, CMYA5, PDPR, ACAD10, OXR1, LNPEP, PGM5, UNC79, MED27, HSP90AB1, FAM184A, RNF213, DAPK1, KIRREL1, IRF2BP2, ADAMTS2, ACTN2, CAMK4, CAMK1D, NUCB1, SFSWAP, MAPK1, KDM4A, CASP8, COLEC12, PKP1, ADAM12, CCS, RPL28, CP, PLOD2, AXL, AMZ2, ANKS1B, MAST1, TSC22D2, POC1B, AFF1, GNPTG, GBF1, ARHGAP10, SLC35G2, PHLPP1, ADCY2, BMPR2, KCNC2, DOCK2, EIF4E, PDE6A, PEAK1, WIPI1, SSBP3, PAM, WBP4, SEC11A, SH2D3C, MRPS5, UBE2B, PIGB, ITCH, GOLGA8B, RBPMS, LNX2, LDLRAD4, OFD1, ZNF7, PRKRIP1, SIAH1, SLC30A5, CRTAM, L3MBTL4, BIRC3, TBC1D4, IDI1, RCN3, KCNIP4, STK39, OSBPL8, KIF13A, VWC2, FAM114A1, C8orf34, PURA, SCN3B, APOO, RPL37A, MGARP, AGGF1, TSPAN7, TUBA1A, BHLHE40, PHF12, AHCYL2, FBN2, MTCH1, RALA, AFTPH, NABP1, CDH12, CDK6, MEGF11, HSPH1, ADGRB1, ARL3, STX2, FBN1, NPL, NME3, MAST4, PPM1L, TNFRSF14, GPC5, DCAF16, GSTO2, ATF6B, RPS6, NAMPT, CYP7B1, DNAJA1, BNIP3, ABCA6, NEGR1, CAAP1, RPL37, TMEM41B, CDK19, ILKAP, WDFY1, DDX3X, WIF1, RPS24, ZNF608, SLC38A2, MACF1, PFKFB4, SH3GL2, STRBP, EYA2, MTA1, ENOSF1, CLIP4, CPEB2, DCLK2, CHMP2B, CREM, TMEM184B, AP2A2, HSPA4, PRNP, RAB1A, ANGEL2, ERO1A, MAN1A1, NCKAP1, PRKCB, USP45, SMAD2, SMOC2, MBOAT2, DDRGK1, ABCC3, RCN1, ZNF565, AP3M1, GATAD2A, SEMA4D, XRRA1, ASPSCR1, ZNF611, NRIP1, DNM1, CABLES1, SIPA1L2, ABLIM3, SPOCK2, CACYBP, TAFA2, PDCD4, IFNGR2, SLC25A36, TANGO2, AKAP11, ITGAL, OTOGL, CHST15, CD47, HMG20A, EIF2S2, KIF5C, ASB14, POU6F2, A2M, SREBF1, DPP7, CRLF3, SMURF2, AP1S2, ELF2, KLHL13, KCNA2, CA2, FAS, PHYHD1, KCNIP2, GEM, SETBP1, TTC7A, ZNF397, MSI2, TNS1, ZNF804A, EGLN3, GLRB, CAPS2, MAP4K3, FYN, RASGRP1, GTF2F2, PRKG1, ITM2B, NCKAP5, HIRA, BACH2, HSD17B7, DSN1, CEP112, MPPED2, MTCP1, CLK1, TUFM, SMG6, COBLL1, WDR48, CD46, RPS8, PREX2, HMCN1, PELI1, PDLIM3, MAOB, COL11A1, SMIM14, RBMS2, SHROOM3, EPHA5, CNGB3, NR4A2, P2RY10, CCDC80, SLC7A5, ALDOC, LCA5, RMDN1, IL2RB, DBI, AKNA, CNGB1, RPS4X, ZPBP, BCLAF1, JUN, LRRTM4, OSBPL5, KCNJ3, ADGRB3, SLC39A10, WASHC4, CRY1, ARID1A, SLC7A11, ELP5, ADGRV1, PJA2, SSBP2, ZNF142, RABAC1, YJU2B, DTNA, PRKAB2, TOP2B, NRCAM, DPP8, MEIS1, ABCA8, CEP68, SFXN2, DRC2, CSNK2A1, NUP85, DDAH1, SQLE, RAB11FIP2, PRP4K, LRP1B, HSPA1A, HNRNPK, PACS2, NPRL3, SPRED2, GABRB2, CC2D2B, SYAP1, RALY, UBTD2, ACSL4, SEM1, PLSCR4, PKD2L1, HSPA1B, SPAG16, FAM184B, SAG, ATP10D, TNFRSF13B, MTUS2, HUNK, NOP58, GPR153, GRIA1, BNIP3L, LSM12, DNAH14, SPECC1, RHEX, SHISA5, KCNH7, FHIP1A, NDUFC1, NQO2, SRC, UBE2J1, MCOLN1, CHIC1, STAG3, SASH1, MON2, PLPP7, CDHR3, TMEM132C, APC, PFKFB3, MBTPS1, LSAMP, CACNA2D1, VAV1, ZMAT1, FDFT1, BCL6, SLC25A42, PURG, BZW1, ROM1, KLRF1, HSPA5, JUND, ESR1, NUDT3, CRYBG1, LY9, RAB8B, WWP2, NIPAL2, FES, CLMB, SH3YL1, SPP1, RHO, SPTBN1, FAM222B, ZBTB18, BUB3, STIM2, NAIP, PFDN1, MED12L, NOSIP, LONP2, KLF7, SLIT2, LMO4, SLC3A1, CYFIP2, EPHA6, PDE6G, MEGF9, ESRRG, TRIM5, LINGO2, HLA-DRA, RAPGEFL1, RER1, NPIPB11, LYPD6, TMEM233, TRAP1, FBXO28, FN1, ANGPTL1, RPS25, SMURF1, SON, NBDY, PPL, ZNF420, ZBED4, SIRT1, IRS2, ABLIM2, TRIB2, DACH1, RAPGEF2, SSX2IP, SLC38A11, ATF4, EFR3A, BCL2L1, PLCH2, FBXW5, ADARB1, IRAG2, CREB5, DNMT1, HLA-DRB1, PLEKHG1, GALNT7, SNX21, RPL14, TNS3, SUPT3H, ZFP36, CTNNA2, BEAN1, CXCR4, NRG1, HK2, PCDH17, CADM1, FTH1, PCDH9, PLPPR4, CHRNA3, EVA1C, TOB1, BCAT1, ATP5F1E, USP36, ARHGEF10L, IER2, SLC35D1, UNC80, HLA-F, UBE2G1, CDKN1C, MERTK, RPL19, ZNF124, C1QTNF7, UBE2D2, MOXD1, NALF1, SESN1, PTPRN2, MAP3K7, MTCL1, NAT9, CPEB3, UQCRB, ABCB1, USP4, YPEL5, SLC2A3, ISM1, SCN7A, BHLHE41, UACA, LYPLAL1, SLC4A8, VPS51, ADGRG2, STK17A, PTPRD, FAT4, NUDT19, MGAT5, TGFB2, CEMIP, TPST2, CPSF6, HES1, PITPNM3, RANBP9, ANK2, KCNK12, STRA6, YTHDC1, COL16A1, PDZD2, GAB1, FLT1, ERMARD, ZKSCAN1, PHF24, ELOVL5, PPP1R12B, SCRT1, RDH8, DENND1B, UBC, SPRED1, MSH2, FRK, DENND4B, CRIM1, PCGF5, BCL2, FAM13A, APH1B, SRSF5, IL3RA, ZFYVE28, IL10RB, TENM3, COX5B, PNPLA3, HSP90B1, CERS4, SH3GL1, MEMO1, CARMIL1, RHOT2, BTD, CCDC13, PIK3IP1, RPL10A, KLHL2, EYS, TRAT1, PPP2R5E, DIO2, UBE3A, NUBPL, PDE4D, LRCH1, SLC25A21, OXCT1, SLC16A4, SUCLA2, DUOX1, LDLRAP1, KDM3B, IGFBP7, FAIM2, SNRPA, SAMD12, PPP4R4, PDE8A, MAMDC2, HDAC7, LRMDA, NAPA, SYCP3, DUSP1, ATAD5, FLYWCH1, MCC, PON2, NAV1, AIPL1, SLC4A7, HS6ST1, ARHGAP6, BCAS2, LRP4, DCBLD2, PRIM2, NREP, CHN1, TTR, RIMS1, COXFA4L3, KCNQ5, TMC6, IDS, THSD7A, FOXO1, TRPC6, DOK6, SQSTM1, RPS19, NEU3, RPL11, GRIK1, PLRG1, TMEM154, PPP1R37, NDNF, PANK3, ARHGEF12, ZFHX4, PLXDC2, CLU, KIF3B, ZNF26, CCDC18, ERBIN, AKAP19, PRKD3, BTG2, GRK3, ZNF385D, DUSP2, FIGN, ANGPT2, RSRC1, RPLP2, LAMC1, HLA-B, EFCAB13, CNKSR2, CDK18, RRP12, AGBL4, HYCC1, TGS1, LRRK2, NRG4, NFE2L3, SDK1, RUNX2, PPP1R10, SLC4A10, SHTN1, DNAH7, CPXM2, DHRS7B, TRIOBP, PTGR1, ANXA11, LCP1, VEGFA, ADAM23, HIF1A, STAM, ADAMTS18, COL19A1, LDB2, MALT1, RAP1GAP2, PEX6, SVIL, MORF4L2, ZNF133, BSG, UBB, PRKCA, COX11, TPT1, ADAMTS17, PTPN14, IL18R1, IRF2, MAP1B, DSCAM, GNAT1, DRG1, CNTLN, SKI, RPL34, PHLDB1, PAFAH1B2, CTSA, TMEM200A, ASRGL1, ARHGAP17, TANC1, PHACTR2, AUTS2, RHBDL2, PLPP5, CCNH, SOD2, JCAD, ADCY9, BCAP29, PTPRZ1, ARID2, TSPAN9, UPB1, SEZ6, CDC27, COL27A1
Column: mmc2.xlsx-ST1G_sNucSeq_pseudobulk_DE-ST1G_sNucSeq_Pseudo-bulk_Differential_Expression_results_in_control_and_AMD_eyes_for_top_genes_in_each_cell_type; mmc2.xlsx-ST1G_sNucSeq_pseudobulk_DE-Unnamed_9
Caption: AMD (iAMD/AREDS3), and both types of advanced stages, GA and NEO AMD (Figure 1A; **Table S1**)  Table S1. Summary statistics, related to STAR Methods and Table 1

Paper: PMC10300496 (part 1 of 2)
